Paper: PMC6321299
Source: Rummagene, which extracts columns of genes from supplementary tables. Genes are given as human symbols even where the study used another organism, and not in the table's order.

Column: molecules-23-03150.nxml--Unnamed_0
Caption: between cyclopentadienyl rings for each crystallographically independent ferrocenyl unit in 1 are listed in **Table 1**  Selected geometrical parameters (Å, °) for the three crystallographically independent ferrocenyl species in 1C1C2C3C4C5C6C7C8C9C10AverageFe···Cg(Cp1)Fe···Cg(Cp2)Torsion angleSymmetry
Genes (8): C12orf57, C2, C3, C4A, C5, C6, C7, C9
